Paper: PMC11350178
Source: Rummagene, which extracts columns of genes from supplementary tables. Genes are given as human symbols even where the study used another organism, and not in the table's order.

Column: 41408_2024_1124_MOESM2_ESM.xlsx-Table_S2-Unnamed_0
Genes (75): PRR21 DIO2 ARMCX4 MS4A1 HLA-B SRSF2 VPS39 DMBT1 ZNF708 STAT3 POU2F2 NAPA CCND3 MEF2B CBLB ZKSCAN5 IL4R RBMXL3 GNA13 SYNM FLG2 TP53 SOCS1 RRAGC RPS3A CTSS TRIOBP TNFRSF14 VMA21 EZH2 H1-3 TNFAIP3 CDH9 TBL1XR1 ESX1 OR2T2 HNRNPU ZBTB33 MRPL23 GTF2H3 FAM8A1 MED16 EP300 F5 STAT6 BTK RABGAP1 TCHH TUBGCP6 PRDM9 PEX5L GET4 POTEH MYD88 ZNF493 TXNDC2 POTEF CPT1C FAS ATP6V1B2 CTSH BCL7A B2M HLA-A KRTAP4-4 FAM186A CREBBP MFN1 GNAI2 CDHR5 KRTAP10-6 S1PR2 KMT2D TGOLN2 ZNF627

Column: 41408_2024_1124_MOESM2_ESM.xlsx-Table_S3-Unnamed_2
Genes (50): CREBBP BCL7A TP53 ARMCX4 POTEH TBL1XR1 GET4 SOCS1 STAT6 HLA-A HLA-B CCND3 B2M VMA21 CPT1C ZNF493 CTSS KMT2D S1PR2 ZNF708 TNFRSF14 CDH9 ATP6V1B2 POU2F2 PEX5L ESX1 GNAI2 CDHR5 MYD88 IL4R SRSF2 RRAGC VPS39 HNRNPU CBLB RBMXL3 TRIOBP DIO2 ARID1A DMBT1 FAS EP300 H1-3 TUBGCP6 EZH2 STAT3 MS4A1 GNA13 BTK TNFAIP3

Column: 41408_2024_1124_MOESM2_ESM.xlsx-Table_S3-Unnamed_3
Genes (51): H1-3 CDHR5 IL4R HNRNPU CCND3 CREBBP ARMCX4 RRAGC HLA-A GNA13 SOCS1 STAT3 S1PR2 ZNF708 TBL1XR1 TNFAIP3 KMT2D SRSF2 CDH9 TRIOBP VPS39 RBMXL3 EZH2 MEF2B TNFRSF14 POU2F2 FAS GET4 POTEH GNAI2 STAT6 MS4A1 EP300 DIO2 ATP6V1B2 MYD88 BTK CBLB ZNF493 ARID1A PEX5L BCL7A HLA-B TUBGCP6 B2M ESX1 TP53 CTSS VMA21 CPT1C DMBT1
